Source: Rummagene, which extracts columns of genes from supplementary tables. Genes are given as human symbols even where the study used another organism, and not in the table's order.

Genes (1170): SLC22A15, TLE1, CCR1, CLIC3, LY96, SERPINF1, PID1, BST1, APBA2, INPP4B, RGCC, LRRN2, CD83, LILRA4, MZB1, CKS1B, HLA-DRA, SLC7A7, NEIL1, SECTM1, HLA-DRB1, CAMK2D, BACH1, LGALSL, CD44, CDK14, PRELID1, AKAP19, CXCR6, CD3D, SLCO4A1, CATSPER1, YES1, ATF5, ISG15, SOCS3, ATP8B4, SIPA1L1, HLA-DQB1, YBX3, TSC22D1, SYNGR1, BACH2, SARAF, TNFRSF18, ASPM, CHST15, PACRG, ZFP36L2, RPS4Y1, CTSW, SSR4, MCM10, SNED1, MERTK, ANK2, MAP3K1, SGMS2, QPCT, SGCD, KIF21A, GRM4, CD24, NRXN1, SRGAP1, MAP2, C8G, CDC6, PAPSS2, CD14, IL32, DRD3, LGALS9, IER2, FXYD2, CCR10, TIGIT, MYL4, FRMD4B, SWAP70, DST, IMMP2L, AK5, CISH, GP9, PAM, NIBAN1, TEX9, SETBP1, CMC1, RUBCNL, MEF2A, TNFSF13B, DUT, NPW, PVALB, HIPK4, MAPKAPK3, HMMR, BMP6, COXFA4L3, ABCC3, RPS26, BCL2, KIR3DL2, PPM1L, FOSB, LILRA2, BTG2, LGALS3, ADAP2, ACY3, MAP3K8, UGCG, MNDA, MCM4, CPNE5, CD40, FKBP5, PPBP, TRPS1, KIR2DL4, NPC2, TGFBR3, CDS1, COTL1, CPED1, GEN1, OSBPL11, PLAAT2, JAZF1, MS4A6A, XCL1, CD3G, TENT5A, C12orf57, WDFY4, TTYH3, CRTAM, GPRC5B, DIAPH3, PLEKHG1, QKI, ABCA1, CD19, DNMBP, SMPD3, DLG2, SNX30, ESR1, GPR183, PASK, HES4, IFITM1, L3MBTL4, SHROOM3, MYBL1, DNAJC5B, S100A8, TP63, CAPG, CDC42EP3, ZMYND10, E2F2, SMIM5, BEX3, LRP1B, KIR2DL1, ADGRE1, SLC2A3, MBOAT7, ZSWIM6, IGLL1, PLAGL1, BFSP2, GZMK, LYN, P2RY14, MARCO, FCGR2A, IKZF2, ZNRF3, SLC25A5, KIR3DL1, SYT16, WWOX, DNM3, DGKG, MYC, PTPRM, NRGN, CD22, ITGAX, SCIMP, PTPN13, CCNB1, CLEC7A, ITGA9, CST3, PELI2, S100A11, RIN2, FKBP1A, FCRL5, PECAM1, ERVMER34-1, MYO1F, CAMK4, PPM1E, CLEC4E, SYTL3, IL3RA, CSNK2A3, SPC25, CRISPLD2, BLNK, CTSS, PLA2G4A, ZC3H12B, SLC22A31, AHNAK, PRDX1, TREML1, ORC6, PLSCR1, MCC, HLA-DMB, NAAA, FILIP1L, STIL, MCTP1, ITGB2, MAP3K7CL, CHODL, ITSN1, KCNK6, EFHD2, RPS5, THEMIS, RASAL2, ETV6, HMOX1, ITM2C, BLVRB, RGS13, IL12RB2, HPGD, SERINC5, LCN8, AKR1C3, FLVCR2, RHEX, STAT1, NCAPG, ADAM28, SH3BP2, TET2, GALNTL6, AOAH, FNIP2, ZEB2, SLC13A4, TBC1D9, SLC31A2, FOXP3, CCDC50, GPC6, HINT1, TYROBP, PBX1, PRKN, PRKAR2B, MEGF9, FUT7, CDT1, NCF1, BUB1B, MYADM, MPEG1, CLNK, SMC2, POLQ, GBP1, TCF4, DSE, CDKN3, ADGRB3, NUP214, BATF3, RBFOX3, UBE2D1, MCL1, NFATC1, EXT1, DPH6, SLC43A2, NAIP, CSTA, C1orf21, CXCL8, AGAP1, INPP5A, YWHAH, CCSER1, SUGCT, KLHL14, ZFAT, CD72, PLAC8, PCBP3, PARM1, SPINK2, SIGLEC7, PRF1, OSBPL10, NAPSA, CLIC1, PRKCA, SCLT1, SAMD4A, TKT, SLCO4C1, GNLY, EPHB6, TSHR, EMID1, EPB41L2, MYO1B, KCNH8, DACH1, TIMD4, FTH1, EPS8, RP1L1, MAGI2, S100A6, EPB41L4A, DENND5A, FRMPD3, FCN1, TMEM40, PKM, FOXP1, NIBAN3, KLRC1, ADGRA3, CYP46A1, TPTE2, SULF2, NEFM, LYST, SEMA3A, RASGRF2, AUTS2, ALOX5, ESCO2, HLA-DPA1, MCEMP1, KAZN, AIF1, C19orf38, SH3RF3, CD200, SELENOP, TENT5C, DERL3, PRKCE, JARID2, ADAM12, CXXC5, RAC1, C19orf84, CCR2, TROAP, CLEC12A, MGLL, CD28, LRP1, ZNF804A, MOB3B, KLF6, ADGRG1, SEMA3G, AKAP6, FCAR, ANO6, DNAH8, ITGAM, ST6GALNAC3, MAML3, CNFN, CD302, GNG11, TUBB1, APOO, SORCS3, CD38, ASAH1, RNF24, RTKN2, ANKRD9, CAMK1, GRK3, AGBL4, ETS1, GLT1D1, GSTO1, MBOAT2, RAD51, MAP3K20, CSTB, STXBP2, BIRC5, NELL2, APBA1, AQP9, SCD5, HIP1, PTGDR, HLA-DPB1, SIRPB1, PAWR, AREG, PBK, CD74, SPRED1, ZNF704, TTN, JAM3, DYTN, DOCK3, PRAM1, CTSL, MELK, RASSF6, GINS2, TNFRSF1B, ARRB1, LRMDA, LRRK2, TIMP2, CDK1, IL26, CERS6, NEDD4L, ACP5, ZWINT, PLCL1, FOXJ1, FCRL3, C5AR1, RNF144B, TMEM178B, ABCB9, NUSAP1, TRPA1, IFI6, CCL4L2, ARHGAP26, DISC1, NEXN, LTA4H, CD27, ATF3, TOX, IRF8, LSP1, ADIRF, ANXA2, RFX4, SPI1, NEFL, CEP55, SIPA1L3, OSBP2, RASGRP3, DSCAML1, FBP1, NCOR2, RORB, FCRL1, SLC11A1, C12orf75, CYSLTR1, PRDM16, ARHGEF40, CYFIP1, TXN, TMTC1, ANPEP, ATP6V1A, CDCA2, TPD52L1, FMNL2, CDC42BPA, SVIL, LILRA1, KLRD1, SOX4, BCL7A, HLA-DRB5, HPGDS, KIFC1, GGA2, HDC, NOTCH2, NPM1, PPA1, RCAN3, FAM110C, SEC11C, ARPC2, SLC6A13, NRCAM, NEGR1, CLEC1B, TOX2, IL18RAP, LDLRAD4, HLA-DQA2, PLPP5, TSHZ2, TLR4, CTLA4, FCGR3A, ME1, DHFR, TALDO1, GNG7, LAIR2, CENPA, HACD1, PPM1F, CD3E, SEC14L3, ARHGAP24, IL7, NCF2, PMAIP1, GPAT3, HSP90AB1, ROR2, SGK1, GAB2, DIAPH2, CAVIN2, KYNU, GNG4, GRIP1, TCF7L2, RNASE6, PAX5, CCR9, PDE3B, SLC4A10, LYL1, ANTXR2, APP, A2M, CREG1, SYT1, BIRC3, KANK1, IL10, PIP5K1B, NACC2, GNB4, IFIT2, NPHS1, RORA, CLVS1, PTPRG, CCNA2, CD8A, IL17RB, WDFY3, TNFAIP3, TBX21, MYO1E, B3GNT7, IFITM3, CLEC10A, ADGRG3, RANBP17, KLF4, BCL6, ARMC7, TYMS, IFIT1B, SESN3, PARD3B, RNF157, ATG7, SKA1, MARCKS, IRF1, SEMA5A, CHN1, ACSM3, CPPED1, IFI30, WWC2, KIF26B, MS4A4A, CKS2, TNIP3, CALM1, DPYD, IFITM2, JCHAIN, SLC1A7, DAB2IP, LYZ, GAPDH, FNDC3B, IDO1, LDHA, TXK, CFP, MKI67, CEBPD, KRT1, CDO1, PACSIN1, PATJ, FAM111B, TNFSF10, SLC4A4, RCOR1, CUX2, GPBAR1, NUMB, MT-ATP8, SDK2, ANKRD30B, BANK1, HLA-DOB, PDE7B, SNX9, SLCO3A1, EVL, CD247, WDR93, ZNF438, S100A10, COLQ, SIGLEC10, PADI4, CCDC88A, PLK1, MED12L, FAAH2, NAMPT, CRIP2, ISG20, PELI1, NLGN4X, CD7, JAK2, ST8SIA6, TMTC2, CDCA5, F13A1, PLXNC1, CX3CR1, TUBB, ATP11A, SKA3, ASAP1, MYO3B, UTS2, CCL3, TNFRSF17, CFD, CPNE8, THBS1, ADAM23, PEG10, KIF26A, TIMP1, HELLS, IFI27, TMEM170B, SNX10, C11orf96, BICC1, PTTG1, PTK2, PCNA, GLRA3, MEIS1, SYCP2L, ACVR2A, SH2B3, CLMN, MCM2, MAP1A, EPHX4, MEF2C, ACTB, RRM2, NYAP2, SEL1L3, SLC35F3, SLC24A4, HEMGN, NME1, SLC25A2, RPL22L1, SH3BGRL3, AGFG1, DAAM1, ABTB2, IFNG, RBPJ, ZFHX3, MS4A4E, CENPP, CLU, CORO1C, SORT1, DMD, GZMA, CNTNAP2, CMTM8, PZP, SPTLC2, CEBPB, KLF10, PKIG, DTHD1, PCSK1N, SORBS2, SBF2, IRS2, IGFBP7, PDGFD, TTLL10, CREB5, ID3, CENPW, CACNA1B, ACOT6, SPOCK1, XKR4, RIMKLA, PTGS2, CPA6, NEXMIF, TRIB1, CDCA7, PLXNB2, TYMP, AIRE, CLEC4A, HBG1, INSL6, IER3, ITGA2B, MYOM2, ESM1, RAB32, HMGB3, PCLAF, OAZ1, CD96, TBXAS1, P2RX1, PHEX, EVI2A, IRF7, DUSP2, CDCA8, AIM2, MED13L, SAT1, HMGB2, MT2A, APMAP, LRRD1, MTSS1, ACER3, PLPP3, COL24A1, ZMIZ1, FGD4, CTSB, RAD51AP1, CD52, KLRC3, IRF4, ARPC3, GRIK4, CTSH, TBC1D8, RALGPS2, ACSL1, JSRP1, LGALS1, UBE2E2, EGR1, MT1E, EPB41L3, SYTL5, LDB2, PHACTR2, NFE2, IFIT3, RBFOX2, KLRF1, CARD11, GMNN, NTM, TIAM1, ZFP36L1, TRIM58, KIF20A, TGFBI, PF4, SLC24A3, PCSK5, MAML2, MSANTD1, KCNK10, RHOC, NOSIP, BAZ2B, KCNE4, DEPDC1B, ADM, HCST, GZMB, CCBE1, SPECC1, MRLN, CARMIL1, CSF3R, TNFRSF13C, LDHB, AURKA, BRIP1, TBX1, PRSS23, TPD52, S100A12, ADK, FPR1, AURKB, MEIKIN, PDE4D, CPA5, FRY, LILRB2, BOK, CTSG, ZNF703, PPP2R2B, BUB1, PYCARD, ACTG1, SLC25A6, ABCB1, AARD, WDFY2, RHOBTB3, KIF11, KLHL4, RANBP1, IFIT1, S100B, EREG, NCOA3, IFNGR2, DENND1A, MICAL2, TLE5, RAB31, EMP3, RGL1, FOXD1, LTB, PIF1, ANXA1, CD79B, CALR, CD9, NCALD, DLGAP1, MS4A1, CCL5, CSGALNACT1, TRAT1, CMIP, CLSPN, ENTPD1, ANKS1B, ZP3, IL2RA, TNFRSF4, KCNJ10, CD300E, UBE2T, LIMK2, KIF4A, F5, CACNA2D3, EVI5, SLC8A1, RNF130, SPTSSB, DAB2, HMGN2, HES7, HERPUD1, TEX14, NID1, SUB1, ANXA5, SELP, CARD16, ARID3A, IL17C, CXCR3, TCF7, GRN, DYSF, NETO1, DUOXA1, CUX1, TAFA1, UHRF1, NOVA1, GLCCI1, RNASET2, ADTRP, GADD45A, NCAPG2, TM4SF19, STAT4, HBB, MB21D2, LRRC25, RFX2, ARHGAP42, RGS2, HSPD1, MSLN, FMN1, DAB1, SPON2, CENPE, CCR6, NFIA, KIR2DL3, FRMD3, F2R, IGSF6, SMCO4, RUNX2, GAB1, S1PR5, PLCB1, SAMD12, BCAS1, TSC22D3, FAM131C, SHTN1, PRICKLE1, VIM, FCHSD2, HRH2, CENPF, MAGI3, SLC25A39, ELFN2, AP1S2, NPIPA3, CD160, RNLS, PPARG, CD8B, RGS18, TUBB4B, RBM47, NCR3, JADE3, CATSPERQ, PTMS, ZC4H2, DSCC1, CD68, LRP12, FHIT, PPP1R36, SMC6, NAALADL2, S100A9, COL6A2, BNC2, S100A4, CSF2RA, CD99, AFF3, CXCR4, G0S2, ABCA6, TPM2, ADAMTS17, MS4A7, FANCC, C1orf54, NCKAP5, ALOX5AP, KCNQ5, SYTL2, BCL11A, GALNT14, SNTG2, NRP1, CDKN1A, NAP1L1, EPHB1, CTSZ, NRIP1, NUF2, STX7, LPCAT2, KIF15, CRIP1, MYL6, UBASH3B, HOPX, KLRC2, CDA, ITGB1, C19orf33, L1TD1, PDLIM1, NR4A1, TK1, PILRA, CENPU, CA2, ST8SIA1, ITM2A, KIF2C, TTC28, MSR1, LMNA, EDA, MYO1D, TKTL1, CKAP4, NCR1, FN1, RBBP8, FGR, CTTN, CCNE1, GNAQ, ASCL2, SHCBP1, ZNF331, CA3, CYBB, ACRBP, ID1, PSTPIP2, CMSS1, CD69, NFKBIZ, TMEM156, GASK1B, SAXO2, SIRPA, PABPC1, GREM2, TCERG1L, ZNF385A, EHD2, BLK, IFI44L, C1orf162, ASGR2, ID2, PLBD1, ANK3, SELL, RASSF2, LILRA6, PLXNA4, SYK, DENND5B, MCTP2, PTAFR, CLDN4, CCL4, VAMP5, SH3RF2, NR4A2, ST3GAL6, CLIP2, COL19A1, JUNB, HIF1A, C5AR2, TMEM163, TFEC, GAS7, PPIB, ICAM1, CCNG2, FCER2, SH3PXD2B, SYNM, FCGR3B, CR1, P2RX5, ETS2, RNF212B, UST, PTPRS, SASH1, INSR, XCL2, C9orf72, SLC2A9, OSCAR, ENKUR, ALCAM, PKIB, LARGE1, CTNND1, LST1, PLD4, ALDH2, PCDHGB6, TAFA2, SPOCK3, PHACTR1, SNX22, SOX5, TMEM17, KLRB1, RUFY1, ZBTB16, THRB, TCL1A, ILDR2, STX11, CLIC2, STK3, RUSC2, IL2RG, SLC7A11, STMN1, RAC2, ELAVL4, ICOS, ARPC1B, CHST2, FGD1, CEP112, TLR2, GAPT, HJURP, TSPO, ZYX, FOXO3, TBL1X
Column: mmc3.xlsx-10-TcmNaivehelperT_vsSCs-Unnamed_1

Genes (1258): INPP4B, ANO6, SMPD3, RANBP17, DTHD1, ZNF331, MYO1E, CD300E, CPPED1, PTGIR, CCR1, OSBPL10, ZSWIM6, ANKRD30B, ABTB2, KIRREL3, CSTA, CTSS, AIM2, MYO1D, ADAMTS17, CLEC10A, CISH, IRF1, CXCR4, ID1, CENPE, ZNF683, KCNK7, GEN1, ZMYND10, SAXO2, TYMS, NACC2, ARHGAP26, FUT7, MAL, CKAP4, IFITM3, PKIB, CSNK2A3, BLK, MGST1, SH3BP2, CENPW, NEXMIF, KIF26B, SH3PXD2B, IGFBP7, CAPG, BOK, RBFOX2, CD70, IRF8, NEGR1, CCL3, SPINK2, APP, ALAS2, RTN3, ETS2, SOCS3, UTS2, BCAS1, SUB1, FXYD2, LCP1, SYCP2L, ALOX5, PASK, GPAT3, NFKBIA, CD22, FCRL5, DPYSL2, RGS10, HPGDS, LPCAT2, SLC1A7, PACSIN1, GASK1B, FMNL2, IL32, BRI3, RETREG1, MELK, PPP1R36, CALHM6, PAWR, CACNA1B, RAB32, AKR1C3, RXRA, LRRN2, KLRC2, JDP2, HELLS, MCTP2, RASSF4, EPHB1, RPS20, DERL3, TSHZ2, CDS1, ATF5, PATJ, TAFA2, MYO1F, LRTM3, RGS13, SSR4, SYT1, CHST2, AFF3, PTGDS, STIL, MCC, DYSF, CCDC50, EFHD2, PRDM5, STAT1, ERVMER34-1, PLK1, SMC4, STX7, VIM, ADIRF, CORO1C, TCF7L2, NCOR2, MERTK, PAPSS2, LIMK2, HLA-DRB1, CLIC1, BACE2, ITM2A, UBE2D1, IL2RA, ITGAX, C5AR1, MME, PLAGL1, MYC, PLAC8, MCM4, FGD1, PLEKHG1, AARD, CYP46A1, RHOBTB3, APBA1, SGMS2, QKI, DNM3, KLRB1, PTGDR, PPM1F, TIMP1, TKT, PPP2R2B, LRRK2, CAMK4, TMEM156, FOXP1, ARPC3, CLIC2, PRKCE, BMP6, MYBL1, RPL22L1, MBOAT2, PTGS2, ETV6, NPHS1, RNLS, HLA-DRB5, MAP2, FLT3, ITGAM, MYL4, SCGB3A1, CD9, IKZF2, LYST, ZNF80, LILRA5, ASAH1, MMD, LACTB, ZNF704, TOX2, DACH1, CCNA2, ASCL2, NEK2, GAB2, TTC38, CCR9, GBP1, LST1, EPB41L2, FOS, WWC2, ID2, MGLL, PTTG1, COXFA4L3, CYP7B1, SYT16, PCDH9, TBC1D8, GALNT14, GZMM, AUTS2, TBX21, SLC11A1, TSHR, ARHGAP42, PIF1, MYL9, ATP11A, CMIP, TMEM170B, MBOAT7, SGCD, MPP1, SPOCK3, ICAM1, CD8B, CARD16, RHEX, BCL11A, ABCA6, TIAM1, RNASEK, RUSC2, IL2RB, AKAP19, PLBD1, TSPAN13, PILRA, UBE2S, SERPINF1, BID, MYO3B, CLU, CD72, PLPP5, CD7, RGS2, CTSZ, PLSCR1, SYK, RNASET2, ZNF438, GADD45G, LIMCH1, ARPC2, NOSIP, PRAM1, E2F2, RUFY1, DUSP6, KLF2, PAK1, NCALD, NCR1, ATP6V1A, CCNB2, ANKS1B, TNFRSF18, CD86, ZFAND5, JUNB, OSBPL6, LILRA2, HBG1, RANBP1, B3GNT7, PNOC, RORB, UBE2T, DENND5B, STPG2, MRLN, MAGI3, ESR1, INSR, LILRA6, CLIC3, ITGB2, ST3GAL6, IL17RB, LCN8, BTG1, GLUL, RGCC, SPTSSB, ACP5, CRTAM, PID1, PRF1, MZB1, CENPM, ARHGEF28, HBZ, E2F5, RP1L1, F13A1, UBE2J1, GRN, EREG, CPVL, PTPRS, NR4A2, C19orf33, CD302, PARM1, KLF4, HRH2, SLC14A1, ZNRF3, SH2D1B, SLC29A4, SYNGR1, SHROOM3, TMEM74B, PDE4B, SPC24, IL7, BUB1B, NUF2, KLHL14, TNFAIP3, LINGO2, RASL11B, IRF4, C9orf57, PCSK5, ENTPD1, ESM1, ISG20, CDKN1A, NKG7, ADAM28, ANK2, CCL4L2, POU2F2, EVI2A, LGALSL, NCOA4, HDC, NR4A1, MEF2A, TUBB4B, BAZ2B, MAML2, S100A10, WDFY2, PLXNC1, MYADM, FNIP2, MACC1, JUN, ARHGAP24, TUBB, CTSW, FCER1G, HMGN2, SH3RF2, GNB4, RIN2, TNFRSF4, BLVRB, CCR10, MS4A4A, BIK, LRRD1, PCBP3, SNX8, GPRC5B, SRGN, MARCKS, HSPD1, APOBEC3A, CENPA, AIRE, DSE, KIR2DL4, LMO2, ARL4C, ADAM23, LRP1, IDO1, CDC20, STARD13, RASSF6, XCL1, DHFR, CR1, SLC7A11, ARHGAP15, TNFRSF17, LYN, PTMS, NHSL1, STX11, GPM6A, HMOX1, BFSP2, NRCAM, FN1, PPA1, AKAP6, RAD51AP1, SDK1, TGFBI, HERPUD1, EVI5, NT5C3A, RFX4, CEP55, XCL2, NLRP3, PDE7B, ARMH1, SARAF, PTPRCAP, PRELID1, UST, WDFY3, BRIP1, LAP3, DLEU7, ITGA2B, PYCARD, NID1, EPHX4, MAF, FCHSD2, PRKCH, IL10, LAIR2, HIPK4, DSC2, SNX9, SLC44A1, GCA, IFIT1, GAB1, TYMP, SLC4A10, BIRC5, CD68, S100A11, UGCG, PPP1R14B, TSC22D1, XKR4, PBK, KCTD12, TPTE2, LYL1, HSP90AB1, ORC6, CLEC4E, TUBB1, FGFBP2, PELI2, EPHB6, BUB1, BASP1, FTH1, KHDRBS2, CDCA5, HEY2, KCNK1, DUT, SOX5, MAPKAPK3, FCER2, PLEKHO1, S100P, TPD52, CARD11, CPM, NTM, SECTM1, KLRC1, HACD1, AP1S2, PBX1, ADAM12, HES4, IFIT3, TNFSF13B, FGR, LRMDA, FOSB, HVCN1, MCM2, CUX2, RBMS3, ADM, CTSD, DENND1A, CCSER1, CREB5, KANK1, EIF5AL1, IER2, SWAP70, ADAM19, C12orf57, EEF1G, ST6GALNAC3, SMC2, LYZ, CTSG, CMSS1, DSCAML1, FPR1, CMTM5, LILRA1, SDK2, FKBP11, NUMB, PTPN13, RBM47, HLA-DMB, SHCBP1, DAPK1, ABCB9, RTKN2, KLRC3, SPON2, MYBL2, GLT1D1, CD19, CPED1, MT-CO3, NRG1, THRB, IGLL1, LRRFIP1, SRGAP1, ACRBP, PDLIM1, QPCT, MSANTD1, IFI27, PDGFD, NYAP2, MEIKIN, AIF1, DDIT4L, NCKAP5, SORT1, FNDC3B, VAMP5, STK3, CTTN, GRK3, CTNND1, CDK1, SEC14L3, TCERG1L, SORCS3, EXT1, SLC25A37, AREG, DLG2, NAMPT, HSP90B1, CALR, CD33, MAP7D2, RGS1, CKAP2L, CD52, MEF2C, MT-ATP6, FRMPD3, IL1R2, TIGIT, CSF3R, IRS2, SHTN1, PTPRG, KIF4A, NLGN4X, MEGF9, NOVA1, ZYX, PTPRM, GZMK, RBBP8, MARCO, CDC42BPA, MCL1, PRICKLE1, C1orf21, FRMD4B, CDCA7, CPA6, FGL2, DIAPH2, CENPP, SESTD1, KIFC3, PARD3B, CYFIP1, FMN1, MICAL2, YBX3, CHAD, BST1, PKM, P2RX1, IL17RA, L1TD1, MAGI2, NPIPA3, LDB2, PTPRE, GADD45A, GRIP1, DPH6, VNN1, VMO1, LRRC25, RRM2, DEPDC1, CDO1, GADD45B, SLC25A39, CREG1, BATF3, FKBP1A, HSPA5, ALDH2, HJURP, SIGLEC10, P2RY14, ADGRE2, ATP8B4, BACH1, KLHL4, LGR4, MXD1, ADA2, ZBTB16, KIF11, HPGD, EPB41L3, ELFN2, CDC6, HES7, TROAP, RNF130, CXCR3, LDHA, DAAM1, SH3RF3, LY86, CNTNAP2, SLC35F3, OSBP2, MED12L, CD27, DNAJC5B, DUSP1, DISC1, TREML1, GNS, TENT5A, CD79A, CDT1, DUSP4, CLEC1B, NELL2, CSF2RA, POLQ, S1PR5, GPRC5D, PGRMC1, MND1, FOXP3, ACTN1, KCNE4, FOXD1, MYL6, CSF1R, PHEX, VSIR, CCNE1, DDIT4, MAFB, CD300LF, EDA, CLDN5, CTBP2, HDAC9, ACSL1, JSRP1, IRAK3, MSR1, DRD3, PPM1L, SNX10, GNG7, CERS6, PLEK, KIR3DL1, IFI30, MS4A6A, CD28, TXN, KYNU, RHOXF1, NCF2, KLRG1, ZNF804A, DAB1, G0S2, CHN1, PPIB, HMGA1, DPYD, CPA5, CES1, AP1S3, TTYH3, TBC1D9, CD24, MSLN, C5AR2, IL13RA1, HLA-DQA2, HMGB3, FCGR3A, ZFP36L1, SAMSN1, TGFBR3, SELENOP, CCR6, FGD2, KCNK10, ALOX5AP, THEMIS, PRDX1, RASGRP3, INPP5A, HLA-DQB1, RPS4Y1, PCLAF, TLE1, RAD51, MT-ND4, THBS1, KIF15, SFTPB, EFNA5, KIF13A, E2F1, ID3, CRIP2, PCDHGB6, LAG3, BCL11B, ZMIZ1, TLR4, CDA, NEXN, CMC1, PDE3A, STAT4, TRPS1, ANKRD9, ROR2, PSTPIP2, PDGFA, BCL6, KLRD1, IFITM2, CRISPLD2, FCGRT, SLC2A3, SORBS2, KIR3DL2, STEAP4, RBM20, EGR1, LGALS9, SPC25, RAC2, EPS8, CYBB, CD36, SPI1, SAMD4A, CLNK, HLA-DOB, PIP5K1B, FANCC, TAFA1, TCL1A, STMN1, SPTLC2, NCAM1, SKA1, CATSPER1, KIF20A, SYTL3, NCF1, CLVS1, GAPT, CX3CR1, EGR2, ALCAM, CCR7, SLC7A7, STXBP2, ITM2C, CACNB4, HLA-DMA, FCGR2A, C9orf72, CD160, MT1E, TFEC, SLC31A2, PLCL1, CFAP73, SLC43A2, SVIL, CD96, AGBL4, PDE4D, CFP, NIBAN3, CD79B, CDCA8, EMID1, NIBAN1, PMAIP1, GMNN, ZFHX3, ANXA5, AK5, TYROBP, CD200, CKS2, TSPO, DNAH8, GPR155, TALDO1, IFITM1, NPW, F5, PLCB1, PCSK1N, MAP3K8, AGFG1, ASGR2, HMGB1, BEX3, LARGE1, PRSS23, NFATC1, CADM1, DNAJB1, YES1, ELAVL4, MBNL1, APLP2, RBFOX3, MS4A1, GPR183, CTSH, CCNB1, DMXL2, HIP1, CCL4, CD55, BNC2, SGK1, GMPR, CCDC88A, GPBAR1, SERPINA1, CD4, SAMD3, DSCC1, NAALADL2, HCST, MB21D2, SULT1A1, RBP7, SEZ6L, JUND, CLIP2, TEX48, FABP5, KIF2C, SNED1, ACOT6, KCNH8, PPP1R14A, ABCB1, TXK, POU2AF1, MOB3B, ATG7, WWOX, GNGT1, FRY, NRXN1, TCF4, CHL1, RNF212B, CST3, BEX1, DGKG, TM4SF19, LILRB3, IFI44L, PTK2, PTAFR, CKS1B, PSAP, PACRG, HBQ1, BLNK, AXL, FYB1, GRM4, KLF10, PPP4R4, SUGCT, PLAUR, KNL1, NEFM, NME1, ADGRG1, NMUR1, JADE3, CNFN, FHIT, RBPJ, ANKRD7, NCR3, RNF157, KIF26A, SERINC5, NETO1, FANK1, SLC6A13, IL1B, KCNQ5, HIF1A, ITGB1, ARID3A, RASD1, TPX2, ZNF106, PF4V1, TRIB1, LY96, CDC42EP3, TET2, GRIK4, FOLR3, SLC13A4, DNMBP, MYOF, SLC22A15, ADTRP, TRAT1, IFI6, MTSS1, LSP1, SEMA3A, RHOB, CLMN, PGD, AHNAK, NAAA, RAC1, SH3BGRL3, IL6R, TBXAS1, BICC1, GGA2, DST, CTSL, PAX5, TAGLN2, ADGRE1, ADGRB3, F2R, TK1, ANXA1, NCAPG2, GALNTL6, TENT5C, CLEC7A, SPRY1, DENND5A, PLA2G4A, PLXNB2, TUBA1A, MAML3, GLRA3, EHD2, C1orf162, MYO1B, TTC28, GNG11, BANK1, LILRB1, GSTP1, TREM1, TEX9, SLC8A1, KIF14, SLC4A4, SPARC, TRPA1, CCNG2, PLAAT2, NFE2, CA2, LRP1B, DIAPH3, CKB, LILRA4, PRG2, SELP, CENPU, NCAM2, MCEMP1, EMP3, CYSLTR1, PPARG, FCAR, MPEG1, MS4A7, SELL, COBLL1, ATF3, SH2D2A, CD74, SOX4, MATK, NRGN, LTA4H, RPL23, APOO, SCD5, COL24A1, TMEM17, TNFSF10, PHACTR1, SLCO4A1, FCRL1, RNF144B, HMMR, CACNA2D3, TEX14, TMEM178B, IFNGR2, SMCO4, TMEM163, GNLY, RETN, GZMH, OAZ1, MKI67, UHRF1, PLXNA4, KAZN, RAB31, MGAT4C, C19orf84, MEIS1, FOXJ1, FAM131C, CCBE1, CRTAP, ISG15, ROR1, CD69, ITGA9, PEG10, LYAR, RASGEF1B, SLC40A1, LEF1, ADGRG3, IGSF6, HLA-DRA, MCM7, OSCAR, FOXO3, ANPEP, ZFP36, SMIM5, RILPL2, PKIG, CATSPERQ, SAMD12, CDKN1C, TPM2, FAM110C, TRIM58, CD83, MED13L, L3MBTL4, CFD, NEFL, YWHAH, DUSP2, TP63, IL2RG, ABCA1, SPRED1, HLA-DPB1, KLRF1, CAV1, NFKBIZ, PLXDC2, ME1, PLD4, ILDR2, TLE5, MT-CYB, RHOC, OSBPL11, C8G, GPC6, CEP112, RASSF2, NPC2, ZC3H12B, LAYN, P2RX5, SNTG2, RORA, ABCC3, BTG2, AHR, CXCL13, RUBCNL, S100B, STRBP, NCAPG, KIR2DL3, JAK2, SH2B3, KLRC4, CARMIL1, PPM1E, NEDD4L, GZMB, MX1, ASAP1, PDZK1IP1, IRF7, PZP, IL18RAP, LMNA, DOCK5, PCDHGA7, CEBPB, TMEM40, NRP1, TNFAIP2, COCH, ADAP2, SIRPA, SNCA, SEC11C, MT2A, PCNA, LGALS1, KIR2DL1, AURKB, FCGR3B, NOTCH2, RIMKLA, HES1, SAT1, DLGAP1, EOMES, LGALS2, RGS7, TCF7, RAMP1, CD44, SLC25A2, GSTO1, TOP2A, IMMP2L, MNDA, IFNG, SIPA1L3, SIGLEC7, SLC22A31, ABLIM1, NAPSA, CAMK1, TBL1X, CD38, BCL2A1, EMP1, CD247, CHST15, DUOXA1, RALGPS2, EMILIN2, CDCA2, CTSB, CD3D, LIMS1, RNF24, IFIT2, CXXC5, COL6A2, PPP1R9A, FCRL6, ARHGEF40, DTL, CXCL8, MGAM, CCR2, ADGRA3, ZFP36L2, IL12RB2, TOX, CHI3L2, IER3, A2M, IL17C, BACH2, SEMA3G, PPP1R15A, KLF6, DOK3, CNRIP1, ASPM, ITSN1, SLC25A5, SLC24A3, NAIP, HEMGN
Column: mmc3.xlsx-11-RegulatoryTcell_vsNotSCs-Unnamed_1

Genes (1271): NUP214, TPX2, MYO1B, BANK1, SGMS2, MCTP2, STK3, TCL1A, ARMH1, JUN, TSHR, HMGA1, RUSC2, CHST2, KIF26A, NHSL1, MEIKIN, RIMKLA, PDZK1IP1, NPIPA3, STMN1, ADGRA3, CADM1, COTL1, BIRC3, HMGB1, MEF2C, SLC24A4, IDO1, TIGIT, CYFIP1, DOCK5, DAPK1, ATP6V1A, NCR3, CCDC88A, SYT16, SHTN1, XCL1, LARGE1, CPA6, MAP3K7CL, CD55, FNDC3B, MYOM2, LDHB, ADAMTS17, SPTLC2, SLC1A7, LAP3, SGO1, ATF3, TRPS1, PLCB1, BFSP2, ACVR2A, SLC25A37, SLC14A1, RGCC, S100Z, PLA2G4A, TSHZ2, CCR1, PCNA, MCM2, QKI, FKBP1A, IGFBP7, TYMP, IMMP2L, MED13L, CLIP2, SERPINE1, SNX9, PKIG, DISC1, RASD1, HBZ, PSAP, FBXO43, PRF1, SLC25A5, NPC2, SH3RF2, HLA-DRB1, F2R, PTAFR, PATJ, PKM, SORCS3, LYST, MZB1, DDIT4L, IL12RB2, IFI27, RPS26, SGCD, FCRL3, MBOAT7, FCRL5, GLI3, HLA-DPA1, PDE3B, PRSS23, GAPDH, ARHGEF28, CD8A, CDO1, ABLIM1, IFNG, QPCT, LEF1, MKI67, HCST, NTM, PTGDR, THRB, MB21D2, HIP1, CAPG, ZSWIM6, RAB32, CST3, MCL1, NRXN1, FOS, ARHGAP15, CLEC7A, FAAH2, NCAPG2, PTGIR, FNIP2, EMP1, FCGR3B, BICC1, CSF2RA, MYL12A, MYC, ZC4H2, FOSB, CPM, CEP78, C9orf57, SGK1, PPM1L, PAM, EPSTI1, EMP3, SVIL, SLC25A6, CENPW, ZNF106, CFAP73, NCOR2, HERC5, RBBP8, OSBPL6, TRIM58, JCHAIN, CDC20, ANPEP, BOK, LRP1, CD300E, CCL3, ARPC2, CD79B, DLGAP1, CPA5, NFKBIA, SLC24A3, EGR2, CDC42BPA, LGALS2, RGS7, SEC14L3, CA2, MAP3K1, RAMP1, DSE, SUB1, SELENOP, COXFA4L3, EVI2A, ARHGAP24, KIF14, TSC22D1, IGLL1, ZYX, BAZ2B, NRP1, HEY2, AIF1, CES1, CUX1, CTBP2, ST8SIA1, SLCO4A1, LY96, HMMR, MAP2, CD83, TMEM17, MYO1E, CD38, NPHS1, SERINC5, ABCC3, TREML1, EGR1, PCDHGB6, ANXA2, STEAP4, OTOF, E2F1, TNFRSF13C, TOX2, FCGR2A, DIAPH2, ISG15, RBPJ, SLC35F3, ZFP36L1, ARHGAP26, TMEM178B, DOCK3, LRP12, SFTPB, KLRC4, PACSIN1, RXRA, MBNL1, RFX2, RASSF4, ADGRE1, ZNF804A, ABCA1, SMC4, SLC43A2, PPA1, RNF24, MATK, SIRPB1, SLC25A2, PLXNA4, RORB, FRMPD3, ALDH2, S100A6, GRN, GPRC5D, CCR7, FKBP11, UBE2E2, HPGD, KIRREL3, DAB1, CLEC10A, MYL4, CTSS, L3MBTL4, CD70, RAD51, ADAM23, SWAP70, PRKN, CLDN4, MARCKS, CTNND1, LTB, NAPSA, KIR2DL3, HOPX, NPW, BRI3, RGS13, KCNQ5, EXT1, MGAT4C, SPARC, GPM6A, WDFY3, MCM7, IL2RG, TENT5C, FILIP1L, LMNA, L1TD1, SRGAP1, CSNK2A3, AP1S2, DENND5B, MCM10, GSTP1, CRISPLD2, ADAP2, CDS1, CD96, EDA, KIFC1, GCA, IFIT3, ERVMER34-1, MNDA, GCM1, CSF3R, TM4SF19, PPP1R14A, OSBP2, PRAM1, KLRD1, RHOC, LGALSL, IRF7, RASSF6, BCL6, TBXAS1, GPC6, EOMES, CRTAM, SULF2, PCDHGA7, OSCAR, KLRB1, CA8, HELLS, ARPC1B, FCGRT, SEZ6L, RANBP1, CDKN1C, APMAP, MYO1D, NCOA4, VCAN, SIPA1L3, TFEC, CTSG, LIMS1, DNAH8, CCR9, CTLA4, ORC6, PF4V1, KDM1B, ROR2, MYOF, CAV1, GALNTL6, MELK, SCLT1, PPP1R15A, LIMCH1, PTPRM, ISG20, ACSM3, MS4A7, HLA-DRA, ADGRB3, IL2RB, CD24, VIM, C19orf33, SMC2, IFIT2, TCF4, NR4A2, UBASH3B, ST3GAL6, BLK, TIAM1, PRG2, GNG11, IL17C, ANKRD30B, CCNG2, ETS2, KNL1, PAPSS2, RAD51AP1, RUBCNL, MEIS1, TYMS, DACH1, CDCA8, SBF2, BUB1, DMXL2, ADAM28, AURKA, SCGB3A1, HNMT, ACTN1, ENKUR, EFNA5, ADAM12, ARPC3, TSC22D3, LMO2, SPOCK3, RRM2, HRH2, FXYD2, CFD, ITGAX, OAZ1, MAL, HPGDS, GAB1, S100A9, HIPK4, TALDO1, KIF20A, BCL11A, LYN, TNFRSF4, UBE2T, HSPD1, TKT, JARID2, CATSPER1, HMOX1, VMO1, DHFR, RAC2, ZFHX3, ACTB, CNRIP1, INPP5A, LAIR2, CXXC5, CSTB, CD99, MOB3B, RETREG1, TMEM170B, TSPAN13, LILRA1, RNLS, LRTM3, GEN1, ITGA9, DSCC1, ILDR2, SEMA3G, LILRB4, LRRD1, E2F2, PPP4R4, CLNK, TAGLN2, FCN1, P2RY14, ACTG1, CHST15, CEP112, KLF6, EIF5AL1, SMCO4, DEPDC1B, PLK1, LILRA5, SAMD4A, GRK3, PTPRG, ADGRG3, LILRB2, NRG1, FOLR3, CYBB, MPP1, PPP1R36, GPR183, RBM47, CAMK1, LPCAT2, HMGB2, CD9, CD300LF, ABTB2, S100A11, ZNF331, HLA-DPB1, TMEM74B, PGRMC1, CMSS1, EPB41L3, HINT1, CLSPN, HLA-DQA2, YBX3, FUT7, DLEU7, ALAS2, FMNL2, RASGEF1B, POU2AF1, NUF2, TLE1, SHROOM3, SLC2A9, CKB, KLF4, SRGN, SEC11C, FKBP5, HES1, CDC42EP3, CSTA, LDLRAD4, SOX4, XCL2, RILPL2, PLEKHG1, DYTN, FCHSD2, GLT1D1, IL10, FTH1, UBE2C, CACNA1B, PIF1, ANKS1B, F13A1, SLC22A31, DYSF, FGD4, ADIRF, DAB2IP, FCRL2, CEBPB, UGCG, TENT5A, SECTM1, LST1, LIMK2, SLCO4C1, KLRK1, KLRC1, CD52, S1PR5, RASAL2, NEFL, PCSK5, BST1, CLIC3, RASSF2, NACC2, TXK, ZWINT, TMSB10, SLC6A13, GAB2, GPBAR1, FCRL6, CTSD, VSIR, PLAGL1, NCALD, SLC8A1, NCAM2, BATF3, ABCB9, DSCAML1, DENND1A, TOX, PYCARD, HBQ1, CD79A, CHAD, IFITM2, CKS1B, GADD45G, TNFAIP2, CCNB2, BCL2, FOXO3, SERPINA1, IRAK3, ATF5, LGR4, PRAG1, FCGR3A, RAC1, DPYSL2, COBLL1, CPNE8, INPP4B, BACE2, CD69, MERTK, GPRC5B, GINS2, SPINK2, PLXDC2, SLCO3A1, E2F7, AFF3, KIF26B, CA3, SLC4A4, SNCA, BACH2, IL1R2, RUFY1, CTSL, FAM131C, MEGF9, SAXO2, CTSW, TTC28, LRRFIP1, KAZN, BASP1, IL1B, IFI30, PRDM5, MS4A4A, ITGAM, CENPU, NMUR1, ME1, ACP5, TKTL1, HAVCR2, SELL, RTN3, CD8B, WNT3, CRIP2, ITM2A, AARD, FGFBP2, IL18RAP, PLXNC1, LILRB1, AIM2, ST6GALNAC3, GRIK4, SPTSSB, GSTO1, PHACTR1, CDK1, FCER2, TCERG1L, SAMD3, CD72, JAK2, CCNB1, LGALS1, IL17RB, TMTC1, HSP90AB1, CAMK4, MYO1F, KIF15, ZMIZ1, BNC2, ZFP36, STX11, DNAJC5B, HJURP, EBF1, CDK14, AHNAK, FBP1, CD160, CKAP4, TEX14, DRD3, SH3RF3, TROAP, CLEC4E, CMC1, S100A10, BIK, GNLY, KLRF1, EMILIN2, TAFA2, IL2RA, TPTE2, KIR3DL1, LGALS3, WWOX, LAG3, SH3BGRL3, AKR1C3, BLVRB, PPIB, CDT1, RGL1, MCM4, SYNGR1, CPE, PRICKLE1, RAB31, UST, MYADM, CLEC12A, MARCO, FABP5, C8G, GGA2, UBE2D1, GAPT, SMC6, LDB2, SH3BP2, PTGER3, SLC44A1, NETO1, CHI3L2, NRCAM, TCF7, FYB1, TLR4, SORT1, RASGRP3, PPM1F, ANKRD9, SDK1, CD86, SH3PXD2B, TK1, ATP8B4, ICOS, KLHL14, ABCA6, SLC4A10, HLA-DRB5, TPM2, KCTD12, JDP2, PRELID1, CAMK2D, SPON2, ZFP36L2, FMN1, DUOXA1, KIF23, CCNE1, ASPM, KIR2DL1, CR1, TLR2, SPECC1, PPM1E, CD200, MND1, POU2F2, ADA2, SOCS3, FOXJ1, CARD16, LILRA6, FCRL1, KLRC2, CCBE1, CTSH, ICAM1, DGKG, BEX1, SLC13A4, OSBPL10, KIF21A, SESTD1, ST8SIA6, KCNJ10, SIGLEC7, BCL2A1, SLC7A11, SASH1, ANXA1, CD93, RFX4, JSRP1, AK5, ZP3, COL24A1, RNF130, BID, ZMYND10, PACRG, DIAPH3, SLC29A4, APBA1, FGL2, TGFBI, IRS2, BRIP1, PLPP5, CEP55, CD302, TOP2A, NUMB, DDIT4, RGS2, SPI1, PGD, STARD13, RPS4Y1, ROR1, ITSN1, JUND, MT-ND4, KIFC3, CST7, HLA-DQA1, S100B, ITGA2B, GAS7, FPR1, BIRC5, PPBP, PDGFA, TCF7L2, ATP11A, GASK1B, MYO3B, ZC3H12B, CATSPERQ, KIF11, KCNK10, LRRN2, PCDH9, LRP1B, FGD1, ID2, TLE5, CDCA5, IGSF6, CLVS1, BCAS1, OSBPL11, LDHA, PDE7B, CLIC1, PRKCA, SHCBP1, TMEM40, IFITM1, SH2B3, ADAM19, HES7, PPP2R2B, CYSLTR1, MACC1, YWHAH, TBC1D8, CDKN1A, DNM3, CPED1, LSP1, ITM2C, EVI5, IL26, NFE2, C19orf84, AGAP1, SIPA1L1, PTPN3, C5AR2, DERL3, LY86, MYBL2, SORBS2, VNN1, CRIP1, RAB27B, SELP, CENPE, FGR, AGBL4, CTSZ, TNFRSF17, TNFSF10, GBP1, RBP7, TTC38, PILRA, PTGS2, RASL11B, LAYN, ARMC7, LCP1, KLRG1, IFI44L, SOX5, STAT1, PTMS, TUBB4B, CPPED1, IRF8, AIRE, NUSAP1, RBM20, IRF1, CLU, NLGN4X, SPC25, RBFOX3, CDR2L, NEXMIF, HIF1A, KLF10, DENND5A, NAP1L1, SH2D1B, MT1E, CXCR3, TPD52L1, KIF2C, KIF4A, GNGT1, PTK2, CMIP, CCR2, STPG2, ADGRG1, PDE3A, GZMK, ANTXR2, PLEK, CREG1, BACH1, CCR10, FLT3, ZFAND5, CD68, SLC31A2, MXD1, CLDN5, RALGPS2, KLRC3, NCR1, PF4, PCSK1N, GRM4, MPEG1, IFNGR2, IFIT1, NYAP2, ITGB2, CUX2, TSPO, ADM, CTSB, CD74, IL7, TNFRSF13B, MSR1, GRIP1, TBL1X, GPAT3, TNIP3, CERS6, TXN, EPHB1, DLG2, COL6A2, EPHX4, HDC, CD3G, NEK2, COLQ, ADGRE2, FCAR, CD22, MME, CD27, MT2A, ALOX5, TUBB, KCNE4, ELAVL4, PBK, LINGO2, GLCCI1, FANK1, PASK, HMGN2, MYL9, CLIC2, MAP1A, ALCAM, PTGDS, KANK1, PLBD1, PLCL1, FN1, MAFB, TEX9, AURKB, IFITM3, PTPRS, ESR1, TREM1, IFI6, GZMM, FANCC, PELI2, ABCB1, CD19, RNASE6, IKZF2, HLA-DMA, AHR, KLHL4, TNFSF13B, ID1, CALR, CDA, HACD1, CISH, BEX3, MT-ND4L, CMTM8, IL7R, OGFRL1, NOSIP, DSC2, PDGFD, COL19A1, YES1, CNFN, EMID1, SESN3, DUSP2, PELI1, PPP1R14B, LCN8, SNX22, TBX1, PECAM1, DUSP6, S100A4, RBMS3, RNF144B, CARMIL1, MAML2, ELFN2, HERPUD1, CREB5, PABPC1, NID1, SEL1L3, GZMB, RNF212B, ZBTB16, MRLN, STXBP2, SYCP2L, HLA-DMB, ANO6, B3GNT7, TAFA1, PDE4B, MCEMP1, SAT1, TNFRSF18, EVL, GZMA, NCAM1, TIMP2, FGD2, EHD2, ANXA5, ZNRF3, RP1L1, NEXN, CCL4L2, GLRA3, INSR, PSTPIP2, JAZF1, LRMDA, ENTPD1, CACNB4, CX3CR1, PDLIM1, MAML3, SIRPA, C12orf75, LYL1, SLC11A1, MAF, PTPN13, FRY, RIN2, KCNH8, FGFR2, STRBP, GADD45A, MEF2A, SSR4, MGST1, CYP7B1, LRRC25, ACOT6, TMEM163, NRGN, RANBP17, SNTG2, DPH6, SLC25A39, UTS2, MX1, SLC7A7, GALNT14, AUTS2, C1orf21, MS4A6A, SDK2, LYZ, MAGI3, HDAC9, CKAP2L, APOBEC3A, CDCA2, PTTG1, COCH, PKIB, ATG7, NEGR1, MCC, CCNA2, XKR4, MICAL2, SYT1, HLA-DQB1, TMTC2, RNASEK, TIMP1, ZNF683, HMGB3, TRIB1, NOVA1, AXL, TGFBR3, CLMN, NCOA3, INSL6, TEX48, AKAP6, LGALS9, NCF2, ALOX5AP, MAGI2, ARHGAP42, PEG10, LILRA2, HEMGN, AGFG1, DEPDC1, TYROBP, NCKAP5, CKS2, RASGRF2, MSLN, P2RX1, CENPP, DTL, DNMBP, ASAP1, G0S2, PCLAF, RUNX2, CD44, TET2, RGS1, SYTL5, CCSER1, SH2D2A, NEDD4L, GNAQ, FLVCR2, SEMA3A, SULT1A1, PRDX1, ZNF438, HSPA8, IL32, MED12L, ID3, PCBP3, CD3E, MAD2L1, CYP46A1, SNED1, CD40, ASGR2, RGS10, SAMD12, ACY3, C9orf72, MYL6, ARRB1, SKA1, PPARG, SLC2A3, MYBL1, KIR2DL4, CD3D, SCD5, SERPINF1, APBA2, CXCL8, CXCL13, CCL4, MGAM, MCTP1, NLRP3, SLC40A1, ESCO2, ZNF80, ZNF704, CFP, CYBA, LYAR, SPC24, CD37, KYNU, ITGB1, ETV6, RAB11FIP1, ASCL2, CORO1C, PPP1R9A, FOXD1, CD36, CTTN, CD247, PLAAT2, APOO, DUSP4, MSANTD1, CDCA7, A2M, CHL1, PNOC, C1orf54, NIBAN1, AKAP19, RCOR1, PAX5, ANKRD7, ADK, RHOB, PADI4, C5AR1, WWC2, SUGCT, UHRF1, PRKCE, HES4, HLA-C, PDE4D, PLAUR, BTG1, CENPF, NIBAN3, NAIP, VAMP5, CHN1, KHDRBS2, ARL4C, ACSL1, IL13RA1, PAWR, CLEC1B
Column: mmc3.xlsx-12-RegulatoryTcell_vsSCs-Unnamed_1

Paper: PMC12629823 (part 4 of 10)
